Gene lists read by software from the paper's tables and supplementary files (Rummagene). Names were converted to human gene symbols, whatever the organism studied; row order is not kept.

Genes (10): POLR2A KRT19 MAL2 CTTN ASPH ESRP2 JUP MUC1 THBS1 MUC16
Column: 12911_2023_Article_2384.nxml--cricRNA

Genes (10): COL6A2 KRT7 LTBP3 COL1A1 EVPL COL1A2 MGAT4B GJB3 CRIM1 ANXA2
Column: 12911_2023_Article_2384.nxml--cricRNA_1

Genes (9): MUC1 COL1A1 DBN1 COL6A2 MAL2 EVPL COL1A2 KRT19 COL3A1
Column: 12911_2023_Article_2384.nxml--Erlotinib

Genes (10): SPARC POLR2A ANXA2 PTMS ASPH FLNA THBS1 EFEMP1 COL1A1 FBLN1
Column: 12911_2023_Article_2384.nxml--Unnamed_4

Paper: PMC10729363
